Paper: PMC9545423
Source: Rummagene, which extracts columns of genes from supplementary tables. Genes are given as human symbols even where the study used another organism, and not in the table's order.

Column: RDA-57-1082-s001.xlsx-TargetScan7-Ortholog_of_target_gene
Caption: of 466 target genes were identified using miRMap, TargetScan 7.0 and miRWalk databases (Table **S1**)  Appendix S1  Click here for additional data file
Genes (231): ABLIM1, ACER3, ACSL1, ACSL3, ACTN1, ACVR1, ACVR1B, ACVR2A, AGO3, AHCYL1, ALG14, ALG2, ALG3, ANKRD52, ANP32E, AP1AR, APP, APPBP2, ARF6, ARMC10, ASAP1, ATG7, ATP5F1E, ATP6V0A2, ATXN2, AZIN1, C17orf75, CBFA2T2, CBL, CBX5, CCDC85C, CCNYL1, CD28, CDK14, CHP1, CNIH1, CNOT2, COIL, CPEB3, CREB1, CREBZF, CRIM1, CS, CSAD, CSF1, CSRNP1, CTNND2, DDA1, DDX3X, DDX3Y, ECHDC1, EIF4E, ENPEP, ENTREP2, EPC1, ERBIN, ESRP2, FAM76B, FMNL2, FMR1, FOXB1, FUT4, FXR1, GAN, GATA3, GGA1, GID8, GIT2, GLYCTK, GMEB1, GOLGA3, GOLIM4, GPBP1L1, GTF3C2, HES5, HGF, HLF, HMGXB4, HOMER1, HOOK3, HOXB2, HOXC11, IL1RAPL1, JAKMIP2, JMJD1C, KHDRBS2, KLF12, KLF13, KMT2A, KMT5B, KRAS, LBR, LMTK2, LNPK, LPGAT1, LRRC40, LRRC4C, LRRC58, LRRC8C, LUZP1, MAPK6, MARCHF6, MARCKS, MED1, MED13L, MEIS2, METRNL, MFN1, MIB1, MLLT1, MMGT1, MSL1, MSL2, MSRB3, MYO1C, MYRF, NAA15, NFATC3, NIPAL3, NR2F2, NUDCD2, OGT, ONECUT2, OTUD7A, OXCT1, PAG1, PAN3, PARM1, PAX7, PCGF2, PCIF1, PCSK9, PDZD8, PFN2, PIAS1, PIK3C2B, PIK3CA, PIK3CB, PIP4K2B, PKP4, PLEKHA1, PLEKHF2, PPP5C, PRICKLE1, PSD3, PTEN, PTPRG, RAB22A, RAB29, RAB8B, RAPGEF2, RASA1, RASAL2, RBFOX2, RBM18, RGS3, RNF11, RNF2, ROCK1, RPS6KB1, RUNX1T1, SALL2, SAMD4A, SCLY, SCN2B, SCRT2, SEC16B, SINHCAF, SLC30A10, SLC35F5, SLC38A4, SLC38A9, SLC49A4, SMARCC1, SMC1A, SOCS4, SORCS1, SOX6, SP1, SPOUT1, SPRED1, SPTBN1, SRSF1, SRSF4, SSBP2, STAM, STYX, TARDBP, TENM3, TENT4B, TENT5C, TESPA1, TET1, TET3, TGFBR1, TGFBR2, THSD4, TLN2, TMEM127, TMEM138, TMEM70, TMTC4, TOX4, TRAF3, TRIM33, TRPV2, TSPAN12, TTBK2, TTC13, TXNRD1, UACA, UBE2K, UBE2W, UBXN7, USF3, USP15, USP8, VANGL2, WDR26, WDR7, XYLT1, YAF2, YTHDF2, ZFHX4, ZMYND11, ZNF207, ZNF292, ZNF652, ZNF704, ZNRF2, ZRANB1

Column: RDA-57-1082-s001.xlsx-miRmap-Gene
Caption: of 466 target genes were identified using miRMap, TargetScan 7.0 and miRWalk databases (Table **S1**)  Appendix S1  Click here for additional data file
Genes (134): ACER3, ACSL1, ACTN1, ADH4, AGTPBP1, ALG2, ANGEL2, APOL1, ARF6, ATP6V0D2, B3GALT2, BAALC, BCAS1, BET1, BMS1, C17orf75, C2, CBLN4, CCDC43, CCNC, CDC42BPB, CEP19, CEP97, CEPT1, CERT1, CHMP2B, CHURC1, CLK4, CNOT2, CNTN4, COIL, CRPPA, CRYZ, CSAD, DAZL, DDA1, DENND11, DNAJC6, DSG3, EIF4E, ELF3, ENPEP, FAIM, FAR1, FGF2, FLVCR1, FUNDC2, GALC, GID8, GIGYF1, GMEB1, GOT2, GPD2, GRAMD1C, GRHL1, HILPDA, HMGXB4, HNRNPH2, HOMER1, IPO8, ITFG1, IWS1, MARCKS, MEIS2, METRNL, MFN1, MTMR6, MUC15, MYC, MYO5B, NAA15, NCBP1, NEK6, NMD3, NR2F2, NUP43, ODF1, OSTC, OTUD4, OXCT1, PAK5, PCDH18, PCGF2, PDGFD, PEX11B, PKD2, PPP1R8, PRDM1, PRKAA1, PRMT2, PTPRK, PTPRZ1, RAB33B, RFX7, RHOJ, RIDA, RNF11, SALL2, SART1, SENP6, SGPP1, SINHCAF, SKAP2, SLC38A4, SNAP23, SPAG6, SRSF4, SUN3, SYPL1, TAB2, TCF12, TGDS, TGFBR2, TMED5, TMEM128, TMEM68, TMEM87A, TMX3, TOX4, TRIM2, TRIQK, TSPAN12, UGT2A3, VCF1, VWA3B, WDR77, YAF2, YIPF5, YTHDF2, ZHX1, ZMAT4, ZNF148, ZNF200, ZNF674

Column: RDA-57-1082-s001.xlsx-miRWalk-genesymbol
Caption: of 466 target genes were identified using miRMap, TargetScan 7.0 and miRWalk databases (Table **S1**)  Appendix S1  Click here for additional data file
Genes (135): ABAT, ADAMTS12, ADAMTS6, ANKRD22, ANKRD50, APH1A, APOOL, ASB3, ATP7B, ATPAF1, ATXN7L3B, B3GNT9, BORA, CACNG3, CBLN2, CD55, CDK6, CEACAM1, CETN2, CHST3, CNOT7, CPNE8, CRB2, CSNK2A2, DCAF8, DCLK1, DDR2, DENND2D, DMXL1, DNM3, DSCAM, EDN1, EMC3, EPHA7, EREG, ERI2, F2RL2, FBXO30, FHL2, FKTN, GATA3, GDE1, GET4, GLT8D1, GOLIM4, GPAM, GPR151, GPR153, GRID2, HNRNPH3, ICAM4, IL17REL, ILF3, KCNC4, KCNG3, KCNIP3, KCNS2, KDM4A, KIT, KLHL3, L3HYPDH, LDLRAD3, LSM14B, MALT1, MAN1A1, MAP1B, MAP3K9, MEF2A, MEGF9, MEX3C, MFNG, MINDY2, MOB1B, MS4A2, MSL2, MTF1, MUC15, MUC20, NEXMIF, NFIB, NPAT, PCGF2, PDPK1, PIK3R1, PLCXD2, PLD3, PLEKHA2, PLRG1, PMEPA1, PNRC2, POPDC1, PPM1B, PPP2R2C, PROX1, PRSS35, PSME3, QRICH1, RB1CC1, RELL1, REST, RNF217, RORA, RSBN1L, SLC35A3, SLC39A14, SLC6A1, SLC9A7, SMIM7, SPRED2, SSBP2, STK38, SYNE3, TAL1, TBC1D2B, TFCP2, TK2, TMEM35A, TMEM51, TMEM79, TMPO, TNPO1, TRIM35, TULP3, UBE2W, UBN2, VANGL2, VPS39, WASF2, ZDHHC22, ZNF10, ZNF200, ZNF655, ZNF879, ZRANB2, ZSCAN20
